Paper: PMC6289448
Gene lists read by software from the paper's tables and supplementary files (Rummagene). Names were converted to human gene symbols, whatever the organism studied; row order is not kept.

Column: ppat.1007465.s005.xlsx-Sheet1-Gene_Name
Caption: by shutoff-active NS1, majority of which are genes induced by viral infection (Table 1, **S1 Table**)  List of the DEGs included in each cluster of the suppressed genes by shutoff-active NS1.(XLSX)  Click here for additional data file
Genes (72): HAMP CFAP251 THAP2 ZNF304 IL6 CFAP141 MOGAT3 CRISPLD2 CCN1 CCL2 TAC3 LAG3 CDK5R1 TRAF1 EGR1 ARRDC4 PYGM TXNIP ZNF596 CDO1 RGS2 RRAD ZNF211 HCAR2 MMP25 CXCL3 REM2 PPP1R27 DUSP6 BEX4 PTPN22 DQX1 CXCL2 MRC1 SACK1E DDN PTGER4 LRRN4CL TIGD3 KRT26 FBXO39 COL2A1 IFNA5 CCN2 PGAM2 SPEF1 ACTA1 ARL9 TBR1 ZFP37 ARHGAP30 C9orf152 SPDYA GRAMD2A ERAS SIX4 NAP1L3 SPACDR NTM SHLD3 OTOR NUP210L COXFA4L3 SOAT2 TMEM25 C1orf162 CD74 KRT17 PRPH ITGB1BP2 AOC3 NAP1L2

Column: ppat.1007465.s005.xlsx-Sheet1-Gene_Name_2
Genes (92): NR4A2 HBEGF GBP2 MSX1 TAGLN3 CXCR4 FOS ACKR1 SLC30A1 IFNA7 FAP SNAI1 LRP2 RASD1 AVIL KCNK9 GCNA HK2 RTL9 MEX3B FST ACTC1 CR1L SESN2 DLX2 PTX3 CLDN4 IER5 CXCL10 PLA1A IFNA10 SPTA1 IFNL1 HERPUD1 EFNA2 SLCO4C1 IFNA1 IFNA8 TRIM31 EGR2 MAFB TNFRSF10D DCLK3 PGF HSPA6 SCIN MTTP ADAMTS1 FOSB IFNA2 HSPA5 IFNA13 PPFIA4 GCG NEFM IL1A FZD4 RIPOR2 MYH3 KLF4 PIWIL4 FRZB OTUD1 GPM6A IFNA16 RGS16 GRIK4 SEPTIN4 WARS1 DNAJB9 GDF15 ARL5B MXD1 PLEKHS1 RFPL2 ID2 WFDC5 IFNB1 RASGRP2 COL9A3 MAP2 CCL5 BTG2 PRDM16 CITED2 DDIT3 IL10RA SEMA3D CEL HCLS1 SV2A SHOX2

Column: ppat.1007465.s005.xlsx-Sheet1-Gene_Name_3
Genes (112): IFI27 GBP1 CD38 PLEKHA4 PLXNC1 SERPING1 HLA-E PLAAT2 RET GRIP2 KCTD11 TENT5A PMAIP1 TMEM229B MBOAT4 EXOC3L1 IFNA17 GBP7 IDO1 APOL1 MDK TNFSF13B SP140 PDZD2 ANGPTL4 CXCL11 CEACAM1 ISG20 CARD16 APOBEC3G TLR3 JAK2 PRDM1 GATA3 NAT8 LAP3 GBP5 CDK18 SLC38A5 UBA7 CASP1 RTP4 BBC3 TRIM22 BTN3A3 MX2 ENOX1 IL7 BIRC3 HLA-F CLTRN ZFP36L1 ACSL5 SLC8A1 SECTM1 NBPF12 IFITM3 IFIT2 CYP2J2 PRR5 IFITM1 GBP4 APOL3 NEXN GMPR DHX58 HLA-B BST2 GBP3 PDCD1LG2 CTSS CCR1 CD5L GADD45A LAMP3 SAMD9L IL18BP CD274 PLAAT4 DPP4 TYMP ETV7 RFTN1 TNFAIP3 XAF1 SLC15A3 ACE2 CIMAP1B ACKR4 FAR2 TNFRSF1B OAS2 CACNG6 HCAR3 PSMB10 NFE2L3 RUFY4 LGALS9 H2BC21 RSAD2 IL4I1 PCDH7 PAX5 TNFSF10 TGM2 DTNA CXCL8 MAP3K8 ZBP1 KIAA2012 PARP8 PDGFRL

Column: ppat.1007465.s007.xlsx-Sheet1-Target_genes_of_PA-X
Caption: of these genes in infected cells by constructing a heat map (Fig 3B and **S3 Table**)  List of the DEGs due to PA-X expression.The level of gene expression in virus infected cells were compared with that of mock infected cells.(XLSX)  Click here for additional data file
Genes (141): ADAM12 PTPRN2 CD22 S100A5 CCDC102B CALB2 NTM SUMF1 HSD17B6 SEMA4G RCN2 TUBA4B SORL1 PARM1 GDA GSTA1 SLC16A7 CYFIP2 F5 SDC2 MYRFL NT5DC2 PNPLA2 DCLK3 CERK CDH17 CPA4 ABCA12 PGAM2 EGR2 VIL1 KLHL4 CEACAM6 VAT1 ROS1 DDC NALCN MOXD1 ATOH8 L1CAM NEFL RBP4 ODC1 AKR1B1 CIDEC EBI3 ACO1 FBXO2 FRZB FOSB SLC16A2 ASNS IL1R2 CA9 SIRT2 F13B MUC5AC PSAT1 PERP NOS3 AGT CPE NNAT METRN UGT2A3 GPR83 ADH1C AOX1 PREX1 MUC5B BCO2 RPLP0 C10orf90 MAPRE3 AMBP SERPINA1 ALB ANXA10 TRIM2 MTURN PCDHA3 CALCR BTBD16 IRF6 COL2A1 TSPAN7 SLC1A3 SLCO1B1 RAP1GAP PPFIA4 HAMP LCP1 HSPA6 SCARA5 CTSD SEMA6B PLS1 CAT ALDH1L2 EPCAM RFLNB TTR HAO1 KRT4 PDK3 CRYM CPB2 SAXO2 GAS2 SPATA18 TPPP3 IGFBPL1 AHSG FRY CXCL5 PHGDH SLC16A12 CLSTN2 REEP1 ITIH5 SSUH2 RNF128 SAXO1 ITM2A AQP3 TMEM238 MAFB RNLS GFRA1 FAM184B RERG TMEM45A NDUFAF8 ANXA13 DRC7 CNTN1 PIWIL4 SBSN C4BPA ARC CDA
